Paper: PMC8862024 (part 1 of 4)
Gene lists read by software from the paper's tables and supplementary files (Rummagene). Names were converted to human gene symbols, whatever the organism studied; row order is not kept.

Column: annrheumdis-2021-220066supp015.xlsx-MK1-Gene; annrheumdis-2021-220066supp015.xlsx-MK1-Gene_name
Genes (23): GPX1, ACTG1, NRGN, NCOA4, COTL1, CLU, SPARC, LIPA, FLNA, FHL1, PARVB, MYL9, TMSB4X, TLN1, RSU1, SH3BGRL3, CST3, ZYX, ACTB, PPBP, THBS1, RNF11, CD9

Column: annrheumdis-2021-220066supp015.xlsx-MK2-Gene
Genes (66): PTPN18, ACRBP, GAS2L1, STXBP2, DAPP1, MYLK, PLA2G12A, FERMT3, DYNLL1, CLIC1, TBXA2R, STX11, MTSS1, MPP1, H2BC8, MARCHF2, SAV1, CDKN1A, DOK2, ILK, TMEM40, DOK3, VASP, SPHK1, SMIM3, CMTM5, TUBA1C, SLA2, TRIM58, VCL, LDLRAP1, PNMA1, CORO1C, TUBB1, SLC40A1, TPST2, ABCC3, CARD19, GP6, CMIP, PLEK, GUCY1B1, DMTN, PPP1R15A, RAP1B, FAXDC2, TST, PLEKHO1, ARHGAP18, TAL1, PADI4, GP9, LAT, MINDY1, ESAM, DAAM1, GADD45A, PTCRA, LMNA, KIF2A, CD36, MOB3C, GSTO1, ARHGAP6, TUBA4A, TSPAN13

Column: annrheumdis-2021-220066supp015.xlsx-MK2-Gene_name
Genes (64): PPP1R15A, ACRBP, SPHK1, GUCY1B1, CDKN1A, CARD19, PLEKHO1, DOK3, GP9, MTSS1, SLC40A1, TUBA1C, KIF2A, VASP, MPP1, LMNA, CORO1C, SLA2, PTPN18, MYLK, TAL1, ILK, STXBP2, DMTN, DAAM1, PTCRA, LAT, SAV1, TRIM58, PLEK, DAPP1, TMEM40, DYNLL1, CMIP, RAP1B, ARHGAP6, GADD45A, MINDY1, GP6, STX11, TPST2, TSPAN13, GAS2L1, PNMA1, GSTO1, TUBA4A, ESAM, FAXDC2, LDLRAP1, CD36, PADI4, ARHGAP18, TBXA2R, TUBB1, VCL, SMIM3, CLIC1, MOB3C, DOK2, TST, CMTM5, FERMT3, PLA2G12A, ABCC3

Column: annrheumdis-2021-220066supp015.xlsx-MK3-Gene
Genes (201): TMBIM1, LAT, CARD19, KCNA3, H2BC9, PDE4D, LYPLAL1, MISP3, NT5C3A, SLC2A3, DAPP1, RAP1B, PPP1R15A, H2BC21, VSIR, MOB3C, INSIG1, SNX2, TTLL7, TBXA2R, TAL1, RTN3, CAV2, FNBP1L, ZEB2, CASP3, TBPL1, H2BC4, RAB31, RGS18, PYGL, PSTPIP2, UBE2C, H2AC13, F2R, IL6ST, PDK1, PTGDR, RIPOR3, DSE, CXCL16, TRIM58, H4C15, ADIPOR1, PTCRA, MXD1, MMD, PIK3R1, TMEM140, TMEM40, SPECC1, INKA2, FRMD4B, CA2, RIOK3, MPP1, UBE2J1, ARRB1, SLC11A1, ARG2, DAB2, H1-10, DNM3, RUFY1, TSPAN18, H2AJ, H2BC11, CLIC4, ARHGAP18, LRP12, RAB11A, GATA2, ANKRD55, NFE2, SERPINE1, TPST2, MEIS1, SLC40A1, GSTO1, RGS3, ERV3-1, ETV6, CLIC1, NET1, MTSS1, EGLN3, MAD2L1BP, HHEX, RASGRP2, RAB27B, LYL1, ETFA, TMEM91, ATP9A, LGALS12, AKAP19, PTGIR, MYLK, RGCC, ESAM, H2BC15, KIF2A, XPNPEP1, STX7, STOM, ZNF438, TECPR2, H2BC8, STX11, PCED1B, GRAP2, H2AZ1, RAB30, VIM, PLEKHF2, HEMGN, PNMA1, PHACTR2, PRMT2IP, BACH1, AP1S2, ARHGAP6, IGF2BP3, RGS10, RAB32, C1orf21, LGALSL, CD226, STK17A, PIP4P2, PLEKHO1, SEPTIN11, GLUL, SVIP, MOB1B, SSX2IP, TNFSF4, H2AC6, MAP3K7CL, H4C3, ANKRD28, KCNK6, ACRBP, VASP, LIMS1, DCLRE1A, ACTR3B, H4C8, IFRD1, H2BC5, CMIP, PTPN18, HEXIM2, SEC14L1, CD63, PPP1R14A, FAM110A, DOK3, MSRB3, EGFL7, HGD, GK, ENKUR, H1-2, SPNS1, MID1IP1, PLA2G12A, CDKN1A, GTPBP2, FRMD3, GNG8, PDE5A, TSC22D1, LYN, BTK, KLF6, RGS9, CNST, PDGFA, INKA1, TXNL4B, CTNNAL1, GMPR, MAX, H2AC11, HDAC9, GUCY1B1, SERPINE2, FXYD1, LDLRAP1, MEF2C, FHL2, SERPINB1, H3C10, PTK2, SLC25A37, CENPU, STON2, NEXN, EIF2AK1, H2AC8

Column: annrheumdis-2021-220066supp015.xlsx-MK3-Gene_name
Genes (198): GRAP2, H2BC11, HHEX, RAB31, SERPINB1, H2AC8, SEC14L1, GTPBP2, ENKUR, SLC25A37, TSPAN18, FNBP1L, ARHGAP18, RASGRP2, CD63, SSX2IP, NT5C3A, PTK2, PDK1, TRIM58, H2AJ, H2AZ1, STOM, PDE5A, PDGFA, CNST, RGCC, C1orf21, PRMT2IP, H2BC15, H1-2, MMD, HEMGN, STX7, DAPP1, XPNPEP1, TECPR2, HEXIM2, SLC2A3, IL6ST, GNG8, PSTPIP2, FHL2, CENPU, DCLRE1A, PPP1R14A, H4C15, TXNL4B, STK17A, CD226, ARHGAP6, MYLK, PCED1B, LYPLAL1, DAB2, MOB3C, CARD19, UBE2J1, ADIPOR1, ACTR3B, EGFL7, H4C8, ERV3-1, MID1IP1, ATP9A, F2R, LGALSL, PLEKHF2, PPP1R15A, KCNK6, LYN, FAM110A, BTK, SPECC1, H2AC19, PDE4D, MAD2L1BP, PNMA1, INKA2, TMBIM1, PTGIR, RUFY1, RIPOR3, ARG2, EGLN3, LRP12, PTPN18, TMEM91, AP1S2, CXCL16, CASP3, RTN3, KCNA3, GLUL, CDKN1A, MSRB3, SERPINE1, RAB32, IFRD1, ESAM, KLF6, GUCY1B1, CA2, FRMD4B, TBPL1, STX11, UBE2C, PIK3R1, SLC11A1, H2AC11, GSTO1, LAT, MPP1, H2AC6, LIMS1, MXD1, EIF2AK1, RAP1B, CAV2, TMEM140, LGALS12, SLC40A1, RGS3, AKAP19, PHACTR2, CTNNAL1, INKA1, PIP4P2, PLA2G12A, SPNS1, TAL1, LYL1, DNM3, ANKRD28, PYGL, ZNF438, RIOK3, H2AC13, MOB1B, FRMD3, ACRBP, RAB11A, PTCRA, TSC22D1, TMEM40, TTLL7, DOK3, H2BC21, CLIC1, H2BC5, RGS9, MTSS1, LDLRAP1, PLEKHO1, MEF2C, SVIP, ANKRD55, TPST2, SNX2, CMIP, FXYD1, MAX, H4C3, HDAC9, IGF2BP3, TBXA2R, VIM, MEIS1, PTGDR, BACH1, GATA2, ZEB2, NEXN, STON2, NFE2, RAB30, H3C10, H1-10, ETFA, DSE, RGS18, RGS10, TNFSF4, NET1, RAB27B, CLIC4, HGD, SERPINE2, GK, H2BC9, GMPR, VASP, INSIG1, MAP3K7CL, ARRB1, KIF2A, ETV6, VSIR

Column: annrheumdis-2021-220066supp015.xlsx-MK4-Gene
Genes (40): RAB13, TMSB4X, LDHB, GAPDH, RPLP1, SPARC, RNF130, RPS12, CST3, FCER1G, SH3BGRL3, FTH1, PPBP, CALD1, PARVB, NRGN, ACTG1, NCOA4, CCL5, TPT1, CLU, RNF11, MYL9, THBS1, CD9, HBA1, ITGA2B, ACTB, ADISSP, TSPO, TREML1, CTSD, TUBA1B, TIMP1, TPM1, F13A1, RPSA, TAGLN2, FTL, FCGRT

Column: annrheumdis-2021-220066supp015.xlsx-MK4-Gene_name
Genes (41): GAPDH, MYL9, FTH1, RNF130, ACTB, RPLP1, PPBP, CALD1, TAGLN2, NRGN, FCER1G, TMSB4X, FTL, RPS12, CST3, CCL5, NCOA4, ITGA2B, TREML1, ADISSP, TUBA1B, MT-CO1, HBA1, LDHB, RNF11, RAB13, TPT1, TSPO, FCGRT, CLU, TIMP1, SH3BGRL3, SPARC, PARVB, THBS1, CTSD, ACTG1, RPSA, CD9, TPM1, F13A1

Column: annrheumdis-2021-220066supp015.xlsx-MK5-Gene; annrheumdis-2021-220066supp015.xlsx-MK5-Gene_name
Genes (118): EEF1B2, EPAS1, INPP4B, FCN1, RPS6, LYAR, NFKBIA, LEF1, GPR183, CD83, RPL13, GZMM, RORA, SLC2A6, AIF1, JUNB, CD300LF, CST7, IFITM1, PIK3IP1, LRP1, VIM, RPL32, IFI44, RPS18, RPS3A, LTB, S100A11, CRIP1, HLA-DRB1, GSTP1, ZFP36, RPL3, CALHM6, GBP2, DUSP2, C1orf56, FCMR, KLF10, CDK6, HLA-DPA1, MAFB, RPS8, RPS5, CCL4, PIM2, FOXP1, RUNX2, CYBB, RXRA, PARP14, AHNAK, HLA-DQB1, IL7R, DDIT4, RPSA, TPT1, IL1RN, S100A12, CXCR4, S100A8, GAPT, RPS12, FGFBP2, CTSS, OAS1, RPS19, S100A6, IFITM2, HLA-DRA, RPLP0, CALR, CAMK1, S100A10, ICAM1, MT2A, JUN, DUSP1, GADD45B, BCL2L11, EGR1, CLEC4A, SPI1, GNLY, RPLP1, ID2, GPAT3, TYROBP, CD3E, KLRB1, CYBA, PPIB, ARL4C, CD69, FOS, TNFAIP3, CD74, LGALS1, S100A4, CD7, PDK1, RALGPS2, PRKCH, RPL10A, RPL10, CLC, ALDH3B1, H1-4, BACE2, RPS4X, PAK1, IKZF3, HCK, NCF1, AREG, ARMH1, RPS2, EEF1A1

Column: annrheumdis-2021-220066supp013.xlsx-B_1-Gene
Genes (184): FCMR, RPS21, RPS19, CD37, RACK1, TSPAN13, TMEM243, TSC22D3, RPS6, HLA-DRB1, BCL7A, CD19, RPL18, TMEM156, EAF2, FCRLA, RPSA, ISG20, RPS13, CALHM6, IL4R, CXCR4, LAT2, CYB561A3, SWAP70, CD79A, HLA-DPA1, SYNGR2, TCL1A, RPLP0, DRAM2, RPL3, RPL23A, SP110, HVCN1, SNX2, RPL38, HLA-DQA1, HLA-DPB1, LAPTM5, ANAPC16, MTSS1, RPL9, CD52, RPS23, MS4A1, RPLP2, RCSD1, RALGPS2, PNISR, SELENOF, LTB, JCHAIN, RPL37, SEC62, PLPP5, CIAO2A, PLEKHA2, TAF1D, RPL22, PARP1, FCER2, PDLIM1, RPL8, BTK, RPS4X, RPS20, FOXP1, PPM1K, SYPL1, BCL11A, RPL36, SMIM14, FAU, BANK1, RPL15, PNN, RPS5, RPL37A, CD22, ADK, RPS11, CD24, GAPT, AFF3, REL, YBX3, TRIM38, GNG7, TPD52, RPL39, NBEAL1, ADAM28, BLOC1S2, MEF2C, HLA-DMB, MARCHF1, LY86, CD74, TSTD1, RPS17, FCRL1, RPL5, RPL10, RPL19, RPL18A, MBD4, CD72, EEF1D, CDCA7L, RPS29, RBMX, ERP29, RPL35A, RPS16, HLA-DOB, RPL34, RPLP1, RPL21, RNASEH2B, BTG1, RPL29, CXXC5, TCF4, BLNK, RPL32, RPS25, EEF1B2, BIRC3, PLAC8, NIBAN3, PAX5, RPS15, CDC40, HLA-DRA, RPL26, RPL31, HLA-DQB1, VPREB3, ATP6V1G1, IRF8, RPL27A, ZCCHC7, RPL12, RPS18, SP100, DONSON, CD40, RHOH, IKZF3, TNFRSF13C, LUC7L3, LSM10, MDM4, POU2F2, LSM7, SELENOH, RPS9, RPL11, RPL23, RPL7, STX7, RPL35, CD79B, CLEC2D, RPL10A, RPL27, RPS27A, RPS8, ORAI2, RPL13A, EZR, HLA-DMA, HLA-DRB5, RPS3A, LAMTOR5, RPL22L1, SPIB, RPL41, HLA-DQA2, RPL7A, TAGAP, RPS27, RNASE6

Column: annrheumdis-2021-220066supp013.xlsx-B_1-Gene_name
Genes (183): RPL13A, TCF4, PDLIM1, CD24, VPREB3, BLOC1S2, ADK, RPL22, CALHM6, RPL22L1, RPL7A, RPL37A, IKZF3, CDC40, PLEKHA2, RPS16, AFF3, TNFRSF13C, PLPP5, RHOH, PLAC8, RPS9, LTB, RPS4X, HLA-DPA1, RPL23, RPL12, HLA-DOB, FOXP1, NIBAN3, TMEM243, BTK, ORAI2, CXCR4, RPL27, IRF8, RNASE6, FCRLA, RPS21, RPL15, RPL36, ADAM28, MDM4, TSTD1, FCER2, RPL7, TRIM38, PPM1K, TPD52, RPS15, MT-ND3, RBMX, BTG1, EEF1D, FCRL1, SP110, TSC22D3, ERP29, SYPL1, NBEAL1, CD79B, RPL23A, LAT2, RPL10, RPL35A, HLA-DPB1, MTSS1, SP100, RPS18, CXXC5, RPL34, LAPTM5, RPL10A, CDCA7L, HLA-DRB1, TCL1A, RPS13, CD19, EAF2, RPL19, CD22, TAF1D, HVCN1, JCHAIN, TSPAN13, RPL3, ATP6V1G1, RPSA, ANAPC16, STX7, LSM10, RPL18, LUC7L3, RPL32, BLNK, RPL37, DONSON, HLA-DQA2, SNX2, BCL11A, PNISR, RPL39, RPL31, POU2F2, RPL38, SMIM14, DRAM2, RPL18A, MBD4, BIRC3, EZR, CD37, REL, SPIB, PNN, RPLP2, RNASEH2B, RPL29, MEF2C, RPLP0, BANK1, RPL11, GAPT, HLA-DRA, TMEM156, RPS29, RPS20, ZCCHC7, RPS27, RPL9, RPS6, RPL41, CIAO2A, RPL21, ISG20, SEC62, CD79A, EEF1B2, RPS8, HLA-DQB1, CD72, MS4A1, RPLP1, RPL35, CYB561A3, IL4R, PAX5, CD40, RPS23, BCL7A, HLA-DQA1, SWAP70, CLEC2D, RPL5, RPS5, RPS19, RPS25, RACK1, HLA-DRB5, SELENOH, SYNGR2, CD74, PARP1, RPS11, TAGAP, YBX3, RPS3A, RPS17, LSM7, FCMR, LAMTOR5, RPL8, RCSD1, CD52, RPL26, RALGPS2, LY86, GNG7, RPL27A, RPS27A, HLA-DMA, HLA-DMB, FAU

Column: annrheumdis-2021-220066supp013.xlsx-B_2-Gene
Genes (188): MS4A1, PARP1, RPL22L1, PTPN1, RPL27A, RPL35, HLA-DQA2, HLA-DRA, REL, CD79A, HLA-DRB5, ARHGAP24, RPS17, RPS27, HLA-DMA, MEF2C, LAPTM5, MARCHF1, RPS11, RPLP1, EEF2, RPL12, RPS23, CAPG, RPL18, RPS21, RPL31, P2RX5, HVCN1, UBE2J1, SNX3, SUB1, IKZF3, TPD52, ISCU, RPL39, CD83, RPL13A, FAU, VOPP1, RPS18, CD22, CTSH, TSC22D3, BCL11A, RPL3, CCDC50, SMIM14, HLA-DMB, FCGR2B, POU2F2, GPR183, CD40, BLNK, RPLP2, BANK1, RPS29, RPL8, GGA2, ADAM28, RPS20, PPP3CA, CD74, CIB1, FCMR, RPL15, SNX2, RALGPS2, CD19, EEF1G, BTK, RPS6, PNOC, MTSS1, ISG20, HLA-DPB1, CYB561A3, RPL41, SHMT2, ANXA4, CXXC5, RACK1, PLP2, RPS15A, ACP5, HERPUD1, PRDM2, HLA-DQA1, PAX5, HLA-DQB1, RPL18A, CHCHD10, RPL10A, SP140, DDAH2, CRIP1, ARID5B, CPNE5, ADK, NCOA3, RPL23, RPS28, TCF4, RPL23A, CD52, EEF1B2, AIM2, CD79B, CD82, BCAS4, RPS8, FCRLA, PPM1K, TMEM156, RPS16, STX7, EZR, PDLIM1, LAT2, HLA-DPA1, BIRC3, RCSD1, UBE2N, SINHCAF, SYPL1, PNISR, UVRAG, NT5C, FGD2, ORAI2, RPL4, HSH2D, TCEA1, RPL36, PPP1R14A, SEC62, RPL11, SMARCB1, RPL9, P2RY10, RPS25, RPSA, GNG7, PLCG2, TSPAN3, TNFRSF13C, RPS5, HLA-DRB1, IFT57, SPIB, IRF8, LTB, SYK, RPL29, JCHAIN, SP110, RPL5, TNFRSF13B, VPREB3, ZFAND6, BLK, SEL1L3, DRAM2, PTPN6, POU2AF1, CD24, NIBAN3, RPL19, RPL37A, RPL21, B4GALT1, RPS7, SCIMP, LY86, HLA-DOB, PKIG, PWP1, RPL27, EAF2, MBD4, PLAC8, GAPT, SWAP70, CD37, AFF3, CIAO2A, SYNGR2, RPL32

Column: annrheumdis-2021-220066supp013.xlsx-B_2-Gene_name
Genes (187): HLA-DMB, RPS16, UVRAG, RPLP1, SNX3, NT5C, PAX5, EEF1B2, ORAI2, PKIG, SMARCB1, PNISR, MS4A1, NCOA3, STX7, RPL18A, LTB, REL, PPP3CA, SYK, P2RX5, AFF3, RPL18, CIAO2A, RPL31, RPL19, CD24, RPS25, UBE2N, PARP1, PWP1, IRF8, PDLIM1, RPL27A, RPL29, ISCU, CD52, RPS27, IFT57, CHCHD10, ISG20, RPL15, HLA-DQA2, RCSD1, SYPL1, BANK1, RPL36, VPREB3, CD74, BCAS4, BTK, CYB561A3, RPL11, TPD52, CIB1, SNX2, PRDM2, BCL11A, CD37, HLA-DRB1, RPL5, RPSA, B4GALT1, RPL22L1, BIRC3, MBD4, LAPTM5, FAU, HLA-DPA1, RPS15A, HLA-DRA, JCHAIN, HLA-DPB1, BLNK, RPS23, VOPP1, CPNE5, TSPAN3, HVCN1, TNFRSF13C, CAPG, CD19, SYNGR2, RPS7, CRIP1, RALGPS2, ADK, PLAC8, TSC22D3, CD79B, GGA2, PPP1R14A, RPL41, RPL27, PLCG2, RPL39, RPL23A, TNFRSF13B, CXXC5, POU2F2, ACP5, RPL12, CD82, SEC62, IKZF3, LAT2, MTSS1, SP110, GAPT, RPS28, FCGR2B, CD83, LY86, RPL37A, RPL35, RPS5, RPL9, CD40, RPL13A, HSH2D, RPS6, SP140, RPS18, FCMR, HLA-DQA1, MEF2C, HLA-DQB1, AIM2, SPIB, EEF2, RPL3, FGD2, CD22, EEF1G, RPL32, FCRLA, RPL23, EZR, P2RY10, EAF2, CD79A, RPLP2, ARID5B, HLA-DMA, HLA-DOB, PNOC, POU2AF1, RPS21, RPS8, TCEA1, TCF4, SUB1, SINHCAF, ADAM28, DDAH2, RPS29, RPL21, SHMT2, HERPUD1, CCDC50, RPS20, RPL10A, RPS17, CTSH, ANXA4, GPR183, PTPN6, PLP2, RPL8, ARHGAP24, SEL1L3, UBE2J1, DRAM2, SCIMP, SWAP70, NIBAN3, HLA-DRB5, ZFAND6, BLK, RPS11, GNG7, TMEM156, SMIM14, PTPN1, RPL4, RACK1, PPM1K

Column: annrheumdis-2021-220066supp013.xlsx-CD4T_1-Gene
Genes (158): CD3E, RPL32, MCUB, PEBP1, EEF1G, CYLD, OPTN, GPR183, AAK1, AQP3, ITK, RPS16, CD5, HNRNPA1, SARAF, EEF2, SOD1, NSD3, FLT3LG, PLP2, NPM1, TLE5, NOSIP, RPS10, CD27, TPT1, SKAP1, RPL18, RPS6, CD3G, RPLP0, MIF, RPL13, DGKA, GIMAP7, FXYD5, RPL36, RPS7, CD6, PSIP1, EEF1A1, TRAF3IP3, CD2, RCAN3, LCK, IL7R, LDHA, CRIP1, RPL35A, IL32, EVL, RPS21, SPOCK2, RPL3, RPS25, RPL17, RHOH, RPL9, RPL10, TCF7, RPS3A, HSPA8, OCIAD2, THEM4, RPL30, MAL, CD3D, RPS28, HINT1, RPL18A, TXNIP, INPP4B, PPP1R2, RPL29, ZFP36L2, RPS8, RPL36A, SEPTIN6, RACK1, ARID5B, RPL11, RPL37, RPL10A, RPL19, MGAT4A, ETS1, ITM2A, GSTK1, CD52, PIK3R1, LAT, BIRC3, GATA3, ARHGAP15, KLF2, LDHB, RPL22, CAMK4, CDC25B, RPL8, TOB1, RPS15A, SYNE2, SFXN1, EEF1B2, RPL28, RPS29, CORO1B, CDKN1B, RPL14, RPL24, ANKRD12, ITGB1, NOP53, RPSA, PAG1, RPS3, RPL6, RPL4, MZT2A, TTC39C, LTB, MYC, TRAT1, RPS12, RPLP1, RPS5, RPL23A, RPS27, PRDX2, PIM2, RPS14, PRDM1, EIF3E, LEPROTL1, C12orf57, EML4, ODF2L, TRADD, BCL2, RPS18, BCL11B, DNAJB1, RPS2, IFITM1, RPL34, TNFAIP8, LEF1, RPS27A, PBXIP1, RPS4X, RORA, RPL7A, CLDND1, PIK3IP1, RPL12, RPL5, ACAP1

Column: annrheumdis-2021-220066supp013.xlsx-CD4T_1-Gene_name
Genes (158): CD3G, LEF1, CDC25B, PEBP1, DNAJB1, MCUB, RPS10, PIK3R1, LDHB, CYLD, RPS6, TOB1, LEPROTL1, HNRNPA1, PBXIP1, CD3E, IFITM1, RPL12, NCOR2, RPL7A, IL7R, ITM2A, RPL22, EML4, AQP3, LAT, RPS12, NOP53, RPL5, RPS28, TLE5, RCAN3, PRDX2, CAMK4, TRAF3IP3, AAK1, PAG1, RHOH, LDHA, EEF1A1, RPS5, RPSA, NPM1, RACK1, ANKRD12, ETS1, MIF, FLT3LG, RPL9, TTC39C, GIMAP7, TPT1, TXNIP, TCF7, RPL8, PRDM1, MGAT4A, CLDND1, ARID5B, MAL, BCL11B, RPL14, RPS25, GPR183, CRIP1, RPLP1, RPL36A, SOD1, MZT2A, RPL29, SPOCK2, GSTK1, BCL2, PIK3IP1, RPS21, RPL24, TRAT1, RPL36, RPL11, EEF2, CORO1B, RPL17, RPS29, RPS8, SYNE2, OCIAD2, RPL18A, MYC, GATA3, ITGB1, RPL30, EVL, NSD3, OPTN, RPL18, IL32, CD27, RPS27A, RPS14, SFXN1, BIRC3, RPS7, EIF3E, RPL19, INPP4B, ACAP1, LTB, KLF2, RPS4X, TRADD, LCK, SKAP1, RPLP0, RORA, RPL37, RPL35A, DGKA, PPP1R2, RPS16, RPS2, RPS3A, RPS18, PSIP1, RPL6, HINT1, RPL34, RPL10A, CDKN1B, RPL28, SARAF, RPS27, CD2, NOSIP, RPL23A, ODF2L, ARHGAP15, HSPA8, TNFAIP8, PLP2, RPL10, RPL4, ITK, RPS15A, CD5, CD6, C12orf57, PIM2, RPL13, EEF1B2, RPS3, CD3D, CD52, RPL32, THEM4, ZFP36L2, RPL3, FXYD5, EEF1G

Column: annrheumdis-2021-220066supp013.xlsx-CD4T_2-Gene
Genes (202): RPS10, RPLP2, RPL24, PPP1R2, LDHB, TMEM123, RPS15A, PRDX2, RPL14, TOMM20, HSP90AB1, RPL21, TRABD2A, EEF2, CDKN1B, RPL6, RPL22, RPS3A, RPS12, RPL34, EIF4B, TTC3, NOP53, DNAJB1, PBXIP1, EIF3E, RPL7, H4C3, JUN, MCUB, ATM, RPS14, RPL10, CD27, RPS8, HSPB1, CD5, LEPROTL1, BTG1, ITM2A, ITK, ZC3HAV1, EIF3F, TAGAP, RPL23A, OCIAD2, RPL18, CYLD, PNISR, SELL, RPS27A, RPL9, TESPA1, RPL7A, IL7R, SUSD3, FLT3LG, RPL17, ABLIM1, RACK1, PIM2, SRSF5, NACA, ADD3, RPL4, RPS4X, CD69, BCL2, RPL36, ATF7IP2, RHOH, RPL38, TXK, PEBP1, RPS7, TMC8, RPS28, RPL10A, EIF3L, HNRNPA1, TGFBR2, TRAT1, RPS2, RPS16, OXNAD1, RPLP0, TC2N, TUT4, LDLRAP1, CCR7, MAL, TRAF3IP3, MGAT4A, ETS1, LEF1, TCF7, RCAN3, FCMR, HSPA8, H1-3, SH3YL1, CCDC66, PABPC1, TOMM7, TMEM243, RBL2, RPS15, GPR183, EEF1G, GYPC, RPL39, EIF2S3, NPM1, FHIT, IL6ST, RPS3, ATP1A1, AAK1, RPL18A, CD3E, SERINC5, SARAF, LBH, RPS23, FYB1, MAML2, SPOCK2, NUCB2, RPL19, RPS29, C1QBP, SEPTIN6, RPL31, NOSIP, PSIP1, RPL13, EEF1A1, ST13, CD3D, RPS20, RPLP1, RPSA, TSHZ2, GIMAP1, SF1, RPS18, RPL36A, SMDT1, TNFAIP8, FOXP1, BCL11B, RPL11, DGKA, RPL12, IKZF1, EPB41, RPL30, RPL3, ACAP1, RPS6, RPS25, PIK3IP1, AQP3, RSL1D1, EIF3H, CD6, MYC, GIMAP7, TLE5, RPL23, RPS21, RPS27, NDFIP1, GCC2, EEF1B2, ANP32B, SATB1, RPL32, PCED1B, RPL29, RGCC, RPL37, RPL5, SEPTIN1, CYTIP, RPL35A, RPS13, TXNIP, RPL8, LCK, PIM1, TPT1, FUS, RPS5, LTB, EVL, PDE3B, CD3G, CENPK, CAMK4, EIF4A2, C12orf57

Column: annrheumdis-2021-220066supp013.xlsx-CD4T_2-Gene_name
Genes (201): SH3YL1, BTG1, OXNAD1, EIF4A2, ST13, LDHB, RPL32, BCL2, CYTIP, RPS5, ATF7IP2, FOXP1, EEF1G, RACK1, DNAJB1, RPS14, TUT4, HSPA8, CD3G, FHIT, CCDC66, PDE3B, GIMAP7, RPS29, EIF3F, RPL38, RPS27A, PRDX2, FLT3LG, ITK, PIM2, RPS16, RPL22, RPSA, OCIAD2, RPL21, RPS10, RBL2, PIK3IP1, NACA, RPL10A, TRAF3IP3, TPT1, RPL4, PIM1, EIF3L, RPS25, EEF1B2, RPL23, RPL34, MAL, SATB1, SRSF5, JUN, TSHZ2, ETS1, LEPROTL1, MCUB, LBH, AQP3, ATP1A1, RPLP1, RPL14, ITM2A, RPS27, RPS7, RGCC, ADD3, TC2N, NOP53, TLE5, RPS3, PSIP1, RPS28, CENPK, RPL9, CDKN1B, CD6, GYPC, RPL5, SELL, NUCB2, MYC, TMEM243, HNRNPA1, RPL6, CD69, ANP32B, TCF7, RHOH, MAML2, RPS23, SUSD3, PBXIP1, RPL7, CD5, TOMM7, RPL23A, PPP1R2, RPL39, CAMK4, RPS18, GCC2, NCOR2, MGAT4A, NDFIP1, SARAF, RPS13, TAGAP, HSP90AB1, PABPC1, RPLP2, RPS2, RPL11, CD3E, RPL31, ZC3HAV1, LEF1, TTC3, SMDT1, SPOCK2, RPL35A, NPM1, H1-3, PNISR, IL7R, RPL24, RPL36A, TGFBR2, RPLP0, TRABD2A, RSL1D1, LDLRAP1, RPL17, RPL19, BCL11B, RPS21, EIF3H, EEF1A1, AAK1, ACAP1, CCR7, RPL36, NOSIP, RPL30, EVL, PEBP1, RPS20, RPS15, RPL3, RPL18A, EIF3E, RCAN3, TMEM123, RPL29, RPL13, SERINC5, EIF2S3, GPR183, LCK, RPS12, EEF2, TXK, RPL7A, RPL37, RPL18, EPB41, TNFAIP8, TXNIP, RPS4X, IKZF1, FUS, ATM, DGKA, FCMR, RPS3A, RPS8, H4C3, CYLD, RPL12, IL6ST, LTB, TRAT1, SF1, ABLIM1, TOMM20, FYB1, TMC8, C1QBP, C12orf57, EIF4B, CD3D, RPL8, RPS15A, RPL10, GIMAP1, HSPB1, PCED1B, TESPA1, CD27, RPS6

Column: annrheumdis-2021-220066supp013.xlsx-CD8T_1-Gene
Genes (302): BUB3, BIN2, ATP2B4, KLRB1, RASAL3, SPTAN1, CYBA, RABAC1, CD99, CD53, PARP8, ABHD17A, IL10RA, CIB1, CD52, DSTN, AKNA, EMB, SPOCK2, CFL1, SH2D2A, PTPN7, PPP1CA, ARPC2, ITK, HSPE1, DOK2, TBC1D10C, PDIA3, LBH, PPP2R5C, PDIA6, HCST, GZMH, BCL7C, ITM2A, UBB, PFN1, MYL12A, AAK1, BATF, DIAPH1, FCRL6, SNRPB, HSP90B1, MGST3, CAPN2, CLIC3, SUN2, MRPL10, FCGR3A, GIMAP7, IDH2, SRSF9, FYN, SDF2L1, ITGA4, FLNA, PYHIN1, ZEB2, ETS1, RAB29, HSP90AA1, ITGB7, TTC38, MYL12B, DUSP2, GIMAP4, HSPA5, HSPA8, MED10, IQGAP2, PSME1, SYTL1, GZMB, YWHAQ, CD247, SRSF2, CCDC88C, CTSC, GZMM, CLIC1, ITGAL, SRSF7, PTGER2, PRDM1, DBI, HLA-F, MBP, BIN1, CDK2AP2, PTPN4, SYNE2, S100A4, MXD4, PPP3CC, PSMD8, ANXA6, MLLT6, LAT, CALM1, DIP2A, TLE5, ASCL2, GNLY, RNF166, PPP1R18, HERPUD2, ITGB2, CD3E, TBCB, EFHD2, MZT2B, AHNAK, CD96, PLEK, CD320, SYNE1, KLRD1, CTSW, APBB1IP, SCP2, SPCS2, RPS4Y1, SPSB3, HLA-E, P4HB, B2M, LCP1, EMP3, SEC11C, MYBL1, PRF1, GZMA, NFATC3, RASSF1, SAMD3, SIT1, SIGIRR, STAT4, HNRNPDL, IL32, IFT25, UBC, CD6, PRKCH, NHERF1, RAP1B, STK10, ADRB2, TSEN54, TAP1, CD47, ARL4C, TPST2, ZNF428, NKG7, EBP, HLA-A, FBXW5, SPON2, CNOT6L, CD2, KLF2, SKAP1, IFITM1, IKZF3, IL2RG, LMAN2, CEMIP2, INTS6, S1PR4, RAC2, ANXA1, ACTG1, CLEC2D, SYTL3, ZBTB38, THEMIS, PRSS23, ARL6IP5, FKBP11, PTMS, TMEM109, SH3BGRL3, NDUFB10, APMAP, PIK3R1, LYAR, ARPC5L, CDC25B, PATL2, DNAJC1, KRT10, APOBEC3C, HMOX2, PTPRC, CYFIP2, CD8A, RNF19A, TMEM59, MATK, CLEC2B, DDX5, STOM, DHRS7, ZAP70, MYO1G, SELENOW, TRIR, RHOF, LDHA, TBX21, FGFBP2, CX3CR1, CST7, SELPLG, GUK1, DDIT4, UBE2L3, GNG2, KLRG1, LAIR2, CD3G, GPR65, CD5, RASGRP1, C1orf21, HLA-B, RORA, CD8B, CEP78, LITAF, ABI3, OPTN, RNF167, EVL, ARL6IP1, ID2, HLA-C, PSMA5, BTN3A2, SRP14, SLC75A1, HNRNPF, TMED9, PXN, KLF3, SSBP4, PSMB8, DGKZ, PRMT2, APOBEC3G, CD3D, TGFBR3, S1PR5, XBP1, MACF1, PSMB9, SEPTIN1, RNF125, GTF3A, PRDX2, CRIP1, SUB1, CISD3, KRTCAP2, C12orf75, SEPTIN7, SSR2, PTPRCAP, SPN, PTPN22, CCDC107, LSP1, LAG3, CD63, ITGB1, PPIB, PPIA, STUB1, SSBP3, CHST12, HOPX, CALR, ARAP2, CCL5, CCL4, PAXX, RUNX3, LCK, CD81, C9orf78, CMC1, ZNF683, RAB9A, MZT2A, ACTN4, MANF, SELENOS, PLAAT4, ADGRG1

Column: annrheumdis-2021-220066supp013.xlsx-CD8T_1-Gene_name
Genes (307): HMOX2, CTSC, RNF125, MED10, PRDX2, UBE2L3, LYAR, APOBEC3C, PTPRC, IQGAP2, HSP90B1, PTPN7, PRSS23, RASSF1, PTPN4, ARL4C, CEP78, DIAPH1, CYFIP2, CST7, ARL6IP1, RABAC1, ADGRG1, EMP3, CAPN2, RUNX3, CD2, BUB3, XBP1, APMAP, SYNE2, UBC, BTN3A2, PPP3CC, TRIR, SH2D2A, PIK3R1, RNF167, KLRB1, CD8B, APBB1IP, ETS1, SPOCK2, MZT2A, STOM, SELENOW, SRSF2, TGFBR3, SRSF9, MRPL10, PTPN22, MGST3, PPP2R5C, LBH, MXD4, PXN, CD99, CD5, CX3CR1, GTF3A, SRSF7, CNOT6L, PYHIN1, HSPE1, SPON2, MACF1, ID2, MYL12B, IL32, IFITM1, AHNAK, RAB9A, P4HB, EBP, AKNA, SEC11C, PPIB, SSBP3, KLF2, FKBP11, SCP2, BCL7C, EMB, FLNA, CCDC107, ZBTB38, TPST2, PTPRCAP, ARPC5L, FCGR3A, HLA-E, DSTN, NKG7, RASAL3, C12orf75, PDIA3, GIMAP7, ITGB1, MT-ATP6, KLRG1, CALM1, TLE5, NHERF1, MT-CO1, OPTN, MYBL1, CCL5, CD53, DDIT4, BIN2, CYBA, PLEK, ZNF683, CALR, ITGAL, S100A4, FYN, C1orf21, SSBP4, ZNF428, SIGIRR, BIN1, BATF, CIB1, KRTCAP2, LSP1, HLA-B, LMAN2, MZT2B, RAP1B, ATP2B4, B2M, DBI, TMEM59, SKAP1, HSP90AA1, KLF3, S1PR5, FCRL6, CD96, GZMH, MT-ND5, SUB1, SPTAN1, DGKZ, GNLY, CEMIP2, PATL2, CD3G, APOBEC3G, ITGA4, GZMM, IL2RG, RORA, PARP8, PTMS, PSMB9, MT-CO2, SPN, HNRNPF, SNRPB, HSPA5, CCL4, DOK2, NCOR2, STK10, RNF19A, IKZF3, GNG2, PTGER2, LITAF, CDC25B, RASGRP1, IFT25, SIT1, ADRB2, SDF2L1, EFHD2, HLA-F, SPCS2, ACTN4, HLA-A, FGFBP2, CD3E, ITGB7, SUN2, ITM2A, SAMD3, CD81, CLIC1, ABHD17A, HLA-C, CRIP1, ZAP70, INTS6, CD8A, DNAJC1, GZMA, SYTL3, CD6, AAK1, YWHAQ, LAG3, FBXW5, TBC1D10C, PDIA6, TMED9, ITK, TMEM109, CTSW, TSEN54, HOPX, HCST, DHRS7, TTC38, MT-CYB, HERPUD2, LCK, CHST12, CFL1, PSMB8, MYL12A, PPP1R18, CLEC2D, TBCB, CDK2AP2, PPIA, CMC1, SRP14, KRT10, CLEC2B, GUK1, SYNE1, CD3D, PFN1, LAIR2, ASCL2, ZEB2, RAC2, CCDC88C, NFATC3, PSMA5, ARL6IP5, IL10RA, STAT4, SH3BGRL3, TAP1, RHOF, ORAI1, ANXA1, CISD3, UBB, NDUFB10, PSME1, CD320, C9orf78, CLIC3, LCP1, CD63, SYTL1, DDX5, GPR65, DIP2A, DUSP2, IDH2, PSMD8, ANXA6, PLAAT4, MLLT6, CD52, KLRD1, ITGB2, TBX21, PRF1, RNF166, HNRNPDL, PPP1CA, HSPA8, CD247, PRKCH, PRMT2, ACTG1, MYO1G, PRDM1, ABI3, LAT, S1PR4, GIMAP4, MATK, SPSB3, SELENOS, SSR2, GZMB, CD47, ARPC2, EVL, RAB29, THEMIS, RPS4Y1, SLC75A1, PAXX, LDHA, STUB1, MBP, SELPLG, MANF, ARAP2

Column: annrheumdis-2021-220066supp013.xlsx-CD8T_2-Gene
Genes (388): ADH5, RIN3, EIF3G, RAB29, PLAAT4, RHOC, PPP1R7, GNLY, JUN, RAP1B, CD47, HLA-A, IRF1, ABHD17A, UFC1, PPP1CA, PRDM1, UBE2F, LCP1, MBP, DSTN, STX8, BHLHE40, SIPA1, GZMA, PCSK7, TBX21, MACF1, FDPS, CHST12, NFATC3, TPST2, ID2, PRKACB, YWHAQ, LNPEP, PIP4K2A, RBM8A, GZMM, UCP2, PPIA, ARIH2, POLR2G, ACAA2, EVL, RORA, CIB1, SPCS2, PTPRC, DOK2, ATM, CAST, CTSC, BZW1, SELPLG, CIRBP, CTSD, NDUFS8, ZEB2, VAMP8, PSMB9, VCP, APMAP, MYBL1, PIN1, ACTG1, CD160, IQGAP2, PLAAT3, LAIR2, RASSF1, PRSS23, MCTP2, PRPF38B, CALR, CYBA, CCDC69, SPN, RNF213, HLA-C, SELENOK, CCL4, GZMB, TRAPPC1, CD300A, PTGER2, ATP5IF1, AKNA, TFDP2, BSG, RALY, HNRNPA2B1, MYO1F, SNRPB, PSME2, FCER1G, CEP78, B2M, XBP1, SLFN5, MRPL10, POLR2L, IDS, HOPX, HDDC2, NFATC2, FGR, SRPK2, MYDGF, CCL5, CD7, CLIC3, SEC61B, NDUFB7, C12orf75, JAK1, DDX6, PAXX, ZNF428, CX3CR1, IFITM2, STOM, GZMH, ARPC5L, MATK, XCL2, SPON2, DHRS7, ITGAL, HLA-B, HSP90B1, HLA-E, SUMO2, LAT2, NT5C, MAPK1, CD96, SYTL1, CD69, PSME1, DRAP1, FGFBP2, TBC1D10C, AOAH, NDUFA12, G6PD, C1orf21, BANF1, BST2, RPA2, PSMD8, CD38, CYRIB, ADGRG1, CD53, OPTN, SET, MYL12B, SKAP1, AKAP13, COX6C, PPIB, P4HB, DIP2A, TADA3, FOSL2, ANXA1, PRKCH, RPS6KA1, CDK2AP2, INPP5D, SRP14, ABI3, ZAP70, CTDSP1, PRMT2, ARF6, MRPS6, RBM39, ARL6IP1, MANF, TCF25, LMAN2, PTPN12, H3-3B, SDF4, STARD3NL, TBCB, CEMIP2, GUK1, NCR3, ITGB7, CCDC12, TRAF3IP3, RNF167, PPP1R12A, PDIA6, RBBP4, CORO1A, ARHGEF3, PTPN4, SH2D1B, TPI1, SEPTIN7, CDC42SE1, WDR83OS, TTC38, NKG7, BAX, CFL1, DGKZ, HSPA8, IL32, TMED10, SH3BP5, COPS6, CXXC5, DUSP2, POLR2K, SYTL3, CST7, RUNX3, IL2RB, HCST, THRAP3, FYN, CISD3, MIF, TMEM59, H1-4, RHOF, POLR3GL, FUS, FKBP11, HSP90AA1, PPP1R18, GPR65, PRDX5, SYNE2, KLF2, CALM1, PFN1, LSP1, MLLT6, DDOST, SAMD9, BIN2, CFLAR, ARHGAP9, TSEN54, OSTF1, PSMB8, DDIT4, MAP3K8, ALOX5AP, TLE5, GSTP1, PLEK, PTPRCAP, PTGDR, MYL12A, PSMC3, KLRF1, KDELR2, SDF2L1, PYHIN1, PXN, IL2RG, CCND2, ANXA6, DENND2D, CD81, BTN3A2, TXK, ATP5MC3, UBB, SAMD3, ENSA, NUCB1, SAR1A, MIEN1, SELENOW, UTRN, HSH2D, RNF125, KLRC1, HMGB1, GPATCH8, KLRB1, SCP2, CPNE1, DBI, ARL4C, NHERF1, MAPRE2, PUF60, ITGAM, STK10, SUN2, RASAL3, TES, APOBEC3G, PDIA3, APOBEC3C, ACTN4, ZFP36, HLA-F, NUCLEOLIN, CHCHD2, SYNE1, OSTC, FCRL6, SRSF9, PSMB1, TMED9, CD63, CYCS, MYO1G, MSN, DNAJC8, SASH3, PLAC8, COPZ1, GNPTAB, SH2D2A, ADGRE5, STAT4, HMGN3, SIGIRR, SEC11A, CLEC2B, DCTN3, GNG2, ADD1, EFHD2, TMED2, LITAF, TMIGD2, TECR, IQGAP1, SERPINB6, CYFIP2, SERBP1, ARID5A, RPS27L, NCR1, MYOM2, CD247, ADAM8, HMOX2, IGFBP7, KLRD1, ITGB2, CHST2, C1orf56, NDUFB2, ECH1, S1PR5, TUBB, CMC1, PARK7, CCDC107, PHPT1, RAC2, PSMA5, PSMB10, SH3BP1, CTSW, FCGR3A, IFITM1, GLIPR2, CD164, PTPRA, GIMAP7, ARPC2, HNRNPA3, CLIC1, TSPAN32, CUTA, STK17A, ARHGAP30, AKR1C3, NUCKS1, ETS1, PRF1, CD99, CCND3, HSPA5

Column: annrheumdis-2021-220066supp013.xlsx-CD8T_2-Gene_name
Genes (389): SPN, RBM8A, CTDSP1, SELENOW, SNRPB, RAB29, KLRD1, GPATCH8, IL2RG, CIRBP, C1orf56, ARHGAP30, BTN3A2, CEP78, IFITM2, ADAM8, ARL6IP1, MCTP2, BIN2, NKG7, RPS6KA1, EIF3G, MRPS6, COPS6, RNF125, CD160, NUCLEOLIN, NUCKS1, SKAP1, POLR3GL, CD63, PPP1R7, MACF1, TMIGD2, APOBEC3C, ALOX5AP, NT5C, RPA2, NDUFS8, LCP1, NUCB1, LNPEP, CHST2, CD69, YWHAQ, STARD3NL, CDC42SE1, GZMB, PRKACB, ARHGEF3, ANXA6, LITAF, CLIC1, KLRF1, SERPINB6, TRAF3IP3, CD96, STX8, CCDC69, H1-4, RHOC, DHRS7, CEMIP2, NFATC3, ABI3, FGR, RAC2, POLR2G, PLEK, PSMB10, KLF2, CD164, CST7, ARHGAP9, PSMB8, FOSL2, BST2, HLA-C, CCND3, ADGRG1, ZNF428, GZMA, APMAP, FUS, ACTN4, IDS, EVL, MSN, VCP, TXK, HCST, SH2D1B, GZMH, POLR2L, AKR1C3, MYBL1, PSMD8, CLIC3, FKBP11, ABHD17A, HMGB1, PHPT1, HNRNPA3, H3-3B, IQGAP2, SPON2, SYNE1, BANF1, NCR1, TSEN54, RNF167, MAPRE2, STOM, SELENOK, MIEN1, SYTL3, MYO1G, CD81, G6PD, HLA-E, ITGB7, GPR65, MYL12B, CD47, AKNA, KLRC1, APOBEC3G, CALR, CPNE1, HOPX, TES, UCP2, IRF1, SDF4, ACAA2, PPP1R12A, CHCHD2, ZFP36, CMC1, XBP1, CISD3, ATP5IF1, KLRB1, POLR2K, CD99, STK17A, IL32, IQGAP1, DDIT4, PLAAT3, S1PR5, IGFBP7, CCDC12, TLE5, MLLT6, CCND2, FYN, NDUFB7, TPST2, PRSS23, SH2D2A, SERBP1, PTGER2, ARPC5L, DOK2, PRKCH, PTPN4, COX6C, RBBP4, CD7, MAPK1, GIMAP7, CALM1, SIPA1, WDR83OS, RUNX3, HNRNPA2B1, BHLHE40, TMED9, ATM, RIN3, CHST12, MBP, SYTL1, TUBB, BZW1, TFDP2, DIP2A, NHERF1, RORA, CD38, CDK2AP2, LSP1, NDUFB2, BSG, TMEM59, PLAAT4, PXN, PTPRCAP, SELPLG, STAT4, SEC11A, C1orf21, OSTC, SASH3, PTPN12, ARF6, CYRIB, PRDM1, CD53, PFN1, HDDC2, PSMB9, FCER1G, RBM39, PAXX, MRPL10, GZMM, PPIA, HLA-A, STK10, VAMP8, LAT2, CFL1, PTGDR, SAR1A, UBB, DBI, PPIB, PRF1, SRP14, GNLY, GLIPR2, PARK7, PSMC3, RASAL3, ENSA, SDF2L1, OSTF1, FDPS, SEC61B, SLFN5, SPCS2, B2M, PYHIN1, P4HB, XCL2, ADGRE5, DGKZ, SCP2, IL2RB, ARID5A, TADA3, SH3BP5, ATP5MC3, PSMA5, HLA-F, TMED2, PSME2, RASSF1, SUMO2, CYBA, HSPA5, TRAPPC1, MYO1F, ZAP70, HSP90AA1, CORO1A, BAX, DCTN3, PRPF38B, MIF, SUN2, ARL4C, OPTN, HMGN3, ETS1, TBX21, PSME1, CCL5, HSH2D, ITGAL, TMED10, PTPRC, JUN, TCF25, CX3CR1, JAK1, RNF213, SAMD9, C12orf75, RHOF, THRAP3, HSP90B1, HLA-B, TBCB, CIB1, GNG2, AKAP13, PLAC8, TBC1D10C, NFATC2, NCR3, DDOST, ANXA1, CD300A, ADH5, TECR, CAST, SET, FGFBP2, FCRL6, ID2, CXXC5, CYFIP2, EFHD2, UFC1, MANF, CCL4, INPP5D, CCDC107, SYNE2, MATK, DNAJC8, DENND2D, MAP3K8, RAP1B, UTRN, PDIA6, AOAH, LAIR2, DRAP1, CD247, MYOM2, PCSK7, KDELR2, ARPC2, ITGAM, COPZ1, ITGB2, ACTG1, PRDX5, FCGR3A, GNPTAB, SAMD3, PTPRA, PDIA3, CTSW, SH3BP1, HSPA8, PIN1, HMOX2, LMAN2, MT-ND4L, PPP1CA, DUSP2, IFITM1, ADD1, ARIH2, TPI1, RPS27L, MT-ND5, GSTP1, TSPAN32, DSTN, DDX6, MYL12A, NDUFA12, GUK1, CYCS, PPP1R18, ECH1, PRMT2, PSMB1, CUTA, SRPK2, SRSF9, CTSC, PUF60, CFLAR, RALY, TTC38, UBE2F, PIP4K2A, ZEB2, MYDGF, CTSD, SIGIRR, CLEC2B
